Paper: PMC9329277
Gene lists read by software from the paper's tables and supplementary files (Rummagene). Names were converted to human gene symbols, whatever the organism studied; row order is not kept.

Column: 41598_2022_Article_17232.nxml--Gene_mRNA_Accession_Exon_Variant
Genes (12): ABL1 ASXL1 ATM BRCA2 CHEK2 GATA2 IKZF1 PHF6 PIK3CB PRPF8 PTPN11 WT1
